Paper: PMC2854871
Source: Rummagene, which extracts columns of genes from supplementary tables. Genes are given as human symbols even where the study used another organism, and not in the table's order.

Column: v1.xml-Table_I-Gene
Genes (6): BCL2, IL7, PRKCE, PRM1, PRM2, RAVER1

Column: v1.xml-Table_II-Gene
Genes (5): BCL2, IL7, PRM1, PRM2, TYK2

Column: v1.xml-Table_III-Gene
Genes (7): BCL2, IL7, PRM1, PRM2, TYK2, WDR36, ZC2HC1A

Column: v1.xml-Table_III-Nearby_Gene
Genes (5): BCL2, IL7, SOCS1, TSLP, TYK2

Column: v1.xml-Table_VII-Gene_Symbol
Genes (21): BCL2L11, CDC25A, GCSAM, IL12A, IL13, IL15, IL1R2, IL2, IL4, IL5, IL7R, INPP5D, IRS1, JAK1, MCL1, PLA2G4A, PRKCE, SHC1, SOCS5, STAT1, TSLP

Column: v1.xml-Table_VII-Gene_Symbol_1
Genes (21): AKT1, BAD, CDKN1B, CSK, FRAT1, IFNG, IL12B, IL18, IL4R, IL7, IRS2, JAK2, MAPK14, PLA2G4B, PTEN, PTK2B, SKAP2, SOCS1, SOCS2, SOCS4, STAT6

Column: v1.xml-Table_VII-Gene_Symbol_2
Genes (23): BAX, BCL2, BCL2L1, BCL3, BID, CRLF2, IL12RB1, IL13RA1, IL27RA, IL2RG, JAK3, NFATC1, NFATC2, PLA2G4C, PRKCA, SOCS3, SOCS6, SOCS7, STAT3, STAT5A, STAT5B, TBX21, TYK2
